Source: Rummagene, which extracts columns of genes from supplementary tables. Genes are given as human symbols even where the study used another organism, and not in the table's order.

Genes (345): ACADM, ACP1, ACTC1, ACTN1, ACTN4, ACTR2, ACTR3, ADSS2, AHCY, AK2, ALDH2, ALDH8A1, ALDOA, ALDOC, ALOX5AP, ANP32A, ANP32B, ANXA4, ANXA5, AP1B1, APBB1IP, APEH, APEX1, APMAP, APRT, ARCN1, ARF1, ARF5, ARHGDIA, ARL8B, ARPC1B, ARPC2, ARPC3, ARPC4, ASAH1, ATP5F1A, ATP5F1C, ATP5F1D, ATP5PB, ATP5PD, ATP5PO, ATP6V1B2, ATP6V1C1, BANF1, BAX, CAB39, CALR, CANX, CAP1, CAPG, CAPZA1, CAPZB, CAT, CBR1, CCT8, CDC50A, CFL1, CLIC1, CLTC, CNDP2, CNN2, COPA, COPB2, CORO1A, COTL1, COX4I1, COX5A, COX7A2, CPNE1, CPNE3, CRKL, CSK, CTSB, CTSC, CTSD, CTSH, CTSZ, CYB5B, CYB5R3, CYBB, CYCS, CYRIB, DDOST, DDT, DECR1, DLD, DLST, DNM2, DNPH1, DPP3, EEF1A1, EEF1B2, EEF1D, EEF1G, EEF2, EIF2S1, EIF2S3, EIF3A, EIF4A2, ELAVL1, EML2, ENO1, ENPP4, EPHX1, ERH, ERP44, ESD, ESYT1, FEN1, FGG, FH, FLOT1, FNTA, GAPDH, GDI2, GGH, GLB1, GLIPR2, GLO1, GLRX, GLTP, GNAI2, GNB1, GOT1, GOT2, GPD2, GPX1, GRB2, GSN, GSTP1, GYG1, H2AX, H2AZ1, H3-3A, HADH, HADHA, HEXA, HMGB1, HMGB2, HNRNPA1, HNRNPK, HNRNPL, HNRNPM, HNRNPU, HNRNPUL1, HPRT1, HSD17B10, HSD17B4, HSP90AA1, HSP90AB1, HSP90B1, HSPA5, HSPA8, HSPE1, IDH1, IDH2, IGF2R, ILF2, ILF3, IMPA1, ISOC1, KPNB1, LAMP2, LAMTOR3, LASP1, LBR, LCP1, LDHA, LDHB, LMAN2, LMNB1, LMNB2, LPCAT2, LSM6, LTA4H, LYZ, MACROH2A1, MANBA, MAP2K2, MAPK1, MAPK14, MAT2A, MCTS1, MDH1, ME2, MEMO1, MIF, MMP9, MT-ATP6, MT-CO2, MTAP, MTPN, MYH9, NCF1, NCF2, NCSTN, NDUFS3, NEDD8, NME2, NMT1, NNT, NPC2, NPEPPS, NT5C2, NUCLEOLIN, NUDT21, NUDT5, OLA1, OSTF1, OTUB1, PCNA, PDCD6, PDCD6IP, PDIA3, PDIA4, PEPD, PFDN5, PGAM1, PGD, PGK1, PGM1, PHB1, PHB2, PITPNB, PLBD1, PLEK, PLXNC1, PPIA, PPIB, PPID, PPM1A, PPP1CA, PPP1CB, PPP1R7, PPP2CA, PRDX2, PRDX3, PRDX5, PRDX6, PRKAR1A, PRKCD, PSMA2, PSMA4, PSMA5, PSMA8, PSMB1, PSMB2, PSMB3, PSMB4, PSMB8, PSMB9, PSME1, PSME2, PTBP1, PTER, PTPA, PTPRC, PYCARD, PYGB, RAB11B, RAB14, RAB1A, RAB2A, RAB32, RAB4B, RAB5A, RAB5B, RAB6A, RAB8A, RAB8B, RAC1, RACK1, RAN, RANBP1, RAP1A, RAP2B, RCC2, RENBP, RHOA, RHOG, RNASET2, RPIA, RPLP1, RPN1, RPS21, RPSA, RTN3, RTN4, SCAMP2, SDCBP, SDHA, SEC61B, SERPINB1, SHMT1, SKAP2, SLC44A2, SNRPB, SNRPD1, SNRPD3, SNRPE, SNX12, SOD1, SOD2, SRP14, ST13, STIP1, STXBP2, SUMO3, SYK, SYNCRIP, TAGLN2, TALDO1, TBCA, TKT, TLN1, TMED10, TMED4, TMED7, TMX1, TPM3, TPP1, TPT1, TSLIG1, TXNL1, TXNRD1, UBA1, UBE2L3, UBE2N, UQCRC1, VAMP7, VAMP8, VAT1, VCL, VCP, VDAC1, VDAC2, VIM, VPS29, VPS35, VTA1, WDR1, XRCC5, YWHAB, YWHAQ, YWHAZ
Column: pone.0073998.s007.xlsx-Table_3c-Unnamed_1
Caption: with 60–80% identity and 133 proteins produced hits with 40–60% identity to human proteins (**Table S3a**)  a. Blast analysis of non-annotated zebrafish neutrophil proteins with human protein database. b. List of blasted proteins common between zebrafish and human neutrophil proteome. c. List of zebrafish neutrophil proteins common to human neutrophil whole cell lysate proteome. d. List of proteins not common between zebrafish and human neutrophil proteomes.(XLSX)  Click here for additional data file

Genes (204): ABAT, ACLY, ACTN1, ACTN4, ADD1, AHCYL2, AIFM1, AKAP8L, ALDOC, ANP32A, ANP32E, ANXA4, ARHGDIA, ARPC2, ATP1A1, ATP2B4, ATP5F1A, ATP5F1C, ATP5PD, ATP5PO, ATP6V1B2, BCAT2, CALR, CAND1, CAPG, CAPZB, CCT2, CCT4, CCT6A, CCT7, CIRBP, CKB, CLGN, COL6A2, COPA, COPG2, CPNE1, CPSF6, CSE1L, CTBP2, CUL3, CYC1, CYFIP1, DCTN2, DDX5, DENR, DLAT, DLD, DNM1L, DNM2, DPP3, DYNC1H1, EIF3A, ELMO1, ENO1, ENO3, ESYT1, EXOC2, FGG, FN1, GCN1, GDI2, GFAP, GLRX3, GNAI1, GNAO1, GNB1, GOT1, GPD1L, GSTP1, H2AX, HADH, HADHA, HARS1, HNRNPA0, HNRNPA1, HNRNPAB, HNRNPD, HNRNPDL, HNRNPM, HNRNPU, HSP90AB1, HSP90B1, HSPA5, HSPA8, HSPD1, IDH2, IDH3A, IGF2BP3, ILF2, ILF3, IMMT, IPO7, KHDRBS1, KRT4, KRT5, KRT8, LASP1, LDHA, LDHB, LMNB1, LMNB2, LTA4H, MAT1A, MCM3, MCM5, MTCH2, MVP, MYH10, MYH11, MYH9, MYLK, NDUFA10, NDUFS1, NDUFS2, NDUFS3, NNT, NONO, NOP58, NUCLEOLIN, NUP205, OTUB1, PARP1, PARP3, PCBP2, PDCD6IP, PDHB, PGK1, PGM1, PHB1, PHB2, PPID, PPM1G, PPP1R7, PPP2CA, PRDX2, PRDX3, PRDX6, PRPF8, PSMB1, PSMB3, PSMB4, PSMC2, PSMC3, PSMC5, PSMC6, PSMD1, PSMD12, PSMD13, PSMD7, PYGB, RAB11A, RAB5A, RAN, RAP1B, RGN, RPL3, RPLP0, RPS14, RPS2, RPS3, RPS3A, RPSA, RTN3, SDHA, SF3B1, SFPQ, SLC25A12, SLC25A3, SLC25A5, SMC2, SMC3, SOD2, SSR1, ST13, STIP1, SUPT5H, TADA2B, TALDO1, TAPBP, TKT, TLN1, TM9SF3, TMOD2, TOP2A, TOP2B, TPM3, TPM4, UBA1, UBE2N, UGDH, UQCRC1, UQCRC2, UQCRFS1, USP2, VAC14, VAT1, VCL, VCP, VDAC1, VDAC2, VIM, VPS35, VTA1
Column: pone.0073998.s006.xlsx-Table_2a-Unnamed_1
Caption: identified in neutrophils were also present in tissue from adult brain (Figure 1 & **Table S2a**)  List of proteins common in zebrafish neutrophil versus brain proteomes. a. List of neutrophil-specific proteins (identified in zebrafish neutrophils but not in zebrafish brain tissue). b. List of proteins identified by unique gene name and Uniprot IDs.(XLSX)  Click here for additional data file

Paper: PMC3760823
